Paper: PMC7672319 (part 7 of 7)
Source: Rummagene, which extracts columns of genes from supplementary tables. Genes are given as human symbols even where the study used another organism, and not in the table's order.

Column: mmc3.xlsx-Autophagy_MSigDB62l-GO_REGULATION_OF_AUTOPHAGY
Caption: Supplementary Table 3
Genes (249): LAMP3 USP36 BECN1 EXOC4 ATG5 SNX6 MT3 IFI16 EPM2A TRIM22 ATP6V1A ACTL6A ITPR1 GAPDH DAPK2 PARK7 ATP6V0C PSAP MEFV EIF2AK4 RAB33B ATP6V1G2 ATP6V1B2 ATP6V0A1 DAPL1 TLK2 PIM2 LARP1 MTCL1 UBQLN4 PLEKHF1 CLN3 AGER RAB12 VPS26B CASP1 ATP6V1C1 SNCA SREBF1 RNF5 HIF1A ZBTB17 PARL VPS26A SNX32 NEDD4 EXOC8 TBK1 ERN1 SNRNP70 GFAP CTSK HTR2B SIRT2 RUVBL1 SCFD1 ELAPOR1 RIPK2 RRAGC DAPK3 GATA4 CTTN TFEB TBC1D14 IFT20 RAB3GAP1 RPL28 ATP6V1C2 KAT2A TBC1D25 SH3GLB1 EP300 TRIM65 WAC HSPB1 PLK2 MTM1 USP13 HMGB1 TRIM8 RALB LRSAM1 MTOR MTMR3 WDR75 BCL2 RAB1B PIK3CB ZKSCAN3 CALCOCO2 GOLGA2 ATP6V1E1 RRAGA PIP4K2B TRIM13 ATG14 WBP11 CSNK2A2 KIF25 RB1CC1 RNF152 AMBRA1 MTDH UBQLN1 FEZ2 TAB2 DAP IFNG EEF1A2 CASP3 PIP4K2A TAB3 ABL1 TMEM59 FBXL2 ATP6V0D1 ABL2 ZDHHC8 WDR6 USP33 ZC3H12A XBP1 DAPK1 TRIM21 MAPK3 HERC1 EXOC7 ATP6V0E1 RASIP1 PRKAA2 DRAM2 MAP1LC3B TPCN2 FZD5 BCL2L1 UBQLN2 MID2 CDK5 MTMR8 PHF23 NOD1 ULK2 SIRT1 TPCN1 HGF SVIP ATM SCOC BAD ULK1 WDFY3 DNM1L CDK5R1 SPTLC1 ATP6V1B1 U2AF2 FOXO1 RRAGB TBC1D12 QSOX1 ADRB2 RAB7A RUBCN AKT1 VMP1 IFT88 MET PRKN ATP6V1E2 NPC1 PRKAA1 SREBF2 ATP6V0B LZTS1 HDAC6 RAB20 POLR3A SH3BP4 CHMP4A KAT8 CAPNS1 RAB3GAP2 FLCN ATP6V0A2 EEF1A1 TBC1D5 HAX1 TIGAR MAPK8 CISD2 STK11 MAPT VDAC1 NRBF2 SUPT5H MTCL2 NLRP6 RAB33A TP53INP1 FBXW7 RRAGD GBA1 ATP13A2 FEZ1 KDM4A SNX5 BNIP3L VPS13C PINK1 UCHL1 TSPO HTRA2 PIP4K2C U2AF1 ATP6V0D2 PIK3R2 ATP6V0E2 DRAM1 ATG7 ATP6V1H MTCL3 EXOC1 LRRK2 SQSTM1 TSC1 SPTLC2 ATP6V1G1 SLC17A9 LEPR CAPN1 ATP6V1D PIKFYVE CTSA RAB5A PYDC1 VPS35 TP53INP2 NRBP2 PAFAH1B2 PTPN22 KDR BNIP3 CHMP4B LEP DCN USP10 UVRAG GSK3A ZKSCAN4

Column: mmc3.xlsx-Autophagy_MSigDB62l-KEGG_REGULATION_OF_AUTOPHAGY
Caption: Supplementary Table 3
Genes (35): PRKAA1 IFNA1 ATG4B GABARAPL1 IFNG IFNA14 ATG4A ATG5 GABARAPL2 PIK3C3 IFNA17 ATG7 INS IFNA5 IFNA21 IFNA4 PIK3R4 ATG4D IFNA2 IFNA16 ATG12 IFNA10 ATG4C IFNA13 BECN2 ULK3 GABARAP IFNA8 IFNA7 ULK2 ATG3 PRKAA2 BECN1 ULK1 IFNA6

Column: mmc3.xlsx-Autophagy_MSigDB62l-MIZUSHIMA_AUTOPHAGOSOME_FORMATION
Caption: Supplementary Table 3
Genes (19): ATG13 RB1CC1 GABARAPL2 ATG101 ATG7 ATG5 ZFYVE1 PIK3C3 ATG3 ATG12 DCTN1 PPM1D GABARAP ATG10 ULK1 ATG9A ULK2 VMP1 AMBRA1

Column: mmc3.xlsx-DREAM_MSigDB62-BIOCARTA_DREAM_PATHWAY
Caption: Supplementary Table 3
Genes (14): PRKAR1A CREM PRKAR2A MAPK3 PRKACB PRKACG OPRK1 JUN FOS KCNIP3 CREB1 PRKAR1B POLR2A PRKAR2B

Column: mmc3.xlsx-DREAM_MSigDB62-FISCHER_DREAM_TARGETS
Caption: Supplementary Table 3
Genes (917): CCNF CDC6 H2AC14 IFT80 ARHGAP11A HAUS4 EFHC1 OXNAD1 USP53 KIF24 DCLRE1B GATAD2A MIS12 LONP1 TNPO3 ZNF724 H4C9 SYNCRIP NCAPG2 ATAD5 UHRF1 DNMT3B SMC5 HROB STAG1 FAM110A KCTD9 SAXO6 HYLS1 NDC80 FANCD2 UCHL5 DDX20 CDK5RAP2 PBX3 C4orf46 PPIH SRRM1 DR1 H2BC14 FANCM CCHCR1 NUDT1 PEX3 GRPEL2 NIF3L1 RAD23A MCM7 H2BC17 OPA1 GINS1 SS18 POLR3K MSH6 RSBN1 DHTKD1 H4C5 AHI1 H3C4 HNRNPD NAP1L1 PTBP2 NOP58 HAUS8 VPS26C XRCC3 CSE1L HMGB1 CKAP2 CHTF18 ZNF267 HAUS3 PIGA PRR11 IFT25 HDGF ZNF551 MRPS18B EXO1 SLFN11 BIRC5 H2BC9 PRKAA1 PTBP1 HNRNPU NASP NUDCD2 RDM1 MTBP FBXL20 CWC27 KIFC1 PPP3CB CCDC77 E2F7 RAD21 SIN3A FANCL MYADM FANCE ATF4 SSRP1 CBX5 GTPBP3 HNRNPR RNPC3 TROAP TUBD1 CEP20 CTDSPL2 CCNB2 TXNDC12 C5orf24 KLHDC4 MELK KNTC1 GADD45A PATL1 SAAL1 LRR1 CLSPN CDC20 NCAPH2 NOLC1 LCORL H2AZ2 ABHD2 C5orf34 DSCC1 H2AC17 AFMID RFC5 H2AC25 EIF4E HIRIP3 NUP43 KPNA3 ATAD3A TAF5 H2AC11 SLC25A19 H2BC21 SP1 SLC38A1 SKA2 SNRNP25 SKP2 REEP4 SMARCA5 EXOSC3 ANP32E PKP4 TUBB CENPF CYP51A1 E2F2 CLIC4 SUPT16H SLF2 BUB1 IFNAR1 TK1 GMNN H2AC20 SLC25A36 ZNF107 AEN BLM NIPBL STIL CDC25B GRWD1 CDT1 NCAPD2 ZNFX1 SHCBP1 BRIX1 PGAP2 DYRK1A ZNF146 H4C13 EME1 PRPF4 ZMYND19 TDP1 GAS2L3 H2BC13 RMND1 NAA15 ZNF518A SIVA1 RUNX1 FKBP5 BRD8 FAM111A RMI2 SEC14L1 H2AC16 TOP3A PPAT INCENP ANKRA2 CKS1B DOLPP1 SUV39H2 PRIM2 MNS1 C18orf54 BCL2L12 PHTF2 HSPE1 HEATR1 MEIS2 EIF2AK3 AZIN1 VRK1 RAD1 SLC25A40 THOC1 POLD1 H2AC21 EXOSC2 HAUS2 EIF3A ARRB2 IFRD1 NF2 KNL1 H3C15 DEPDC1 GABPB1 DNMT1 HMGB3 USP1 FBXO5 UBE2S AK2 BCAR3 HASPIN CCDC150 RAD54L MCM8 DEPDC1B H2AC7 ALG10 RTKN2 H3C13 ATAD2 PPP3R1 RAPGEF6 DDX39A PAFAH1B3 NTAQ1 WDR76 GTSE1 EWSR1 WEE1 EIF3B SNRPD1 RASSF1 RNASEH2A ERI1 SPAG5 TFDP1 WDR4 GPR137C TARS1 DCK SNRPA NUP153 METTL2B DLGAP5 RFC2 EXOC4 NSMCE4A NUP205 POLD3 OIP5 RRM1 GEN1 IFRD2 SMARCC1 DNA2 H2AC15 NOC3L SRSF1 XRCC2 FANCC DDX46 KIF20B EBAG9 SRSF2 ASXL1 DZIP3 HELLS E2F8 LAS1L CCNB1 CENPM PFAS THAP12 ZNF138 TMEM18 H2AC8 MARCKS MND1 RSRC1 FANCA METTL16 CNTROB CLN6 H3C8 THRAP3 DDX21 NSD2 GNL3 NUP88 BMPR1A H1-2 MIS18BP1 PBRM1 GTF3C2 TTF1 SAE1 ANLN USP28 POLE TOP1 UNG RFWD3 CKAP2L RMI1 MYBL1 XRCC4 AFG2A NOTCH2 RPIA SEC22C SP4 JADE1 ZNF273 KIF2A WRN AHCTF1 CENPQ RFC3 TCERG1 FAM161A FAR1 UBE2R2 ACP1 RAB8A NUP54 PCF11 ODF2 SKA1 RANBP1 TTI1 MXD3 SRSF7 WDR62 H3C2 ABHD10 AP2B1 ILF3 LMNB1 PCLAF FIGN ANKRD17 SHMT2 WRAP53 ZMYM1 NUP58 ORC2 ING1 KIF4A TMEM138 MAZ CCT5 CACYBP ZNF587 CFLAR ZWINT MAGOHB TOE1 RPA2 CHAF1A CEP57 NUF2 LRRC45 H3C7 GINS2 YEATS4 METTL4 PKNOX1 CENPP RRP9 DARS2 PBK MIIP DBP POC1A PALB2 PTTG1 ANAPC1 UACA EMG1 H2AZ1 NCAPG EAF2 RPL39L POLR1F PRKDC DEK DCAF16 HSP90AA1 HINT3 ZNF45 NPAT GPSM2 DTYMK CIP2A FAF1 STMN1 POLD2 NXT1 POLQ RAD51AP1 DNAJC9 TIPIN BUB3 ITGB3BP TCEA1 PIF1 LSM5 DCAF15 AMD1 RNF26 CCDC34 CHEK2 NUSAP1 KIF11 ESPL1 BRIP1 FKBPL NET1 KHDRBS1 ARHGAP19 TMEM39B RAD51C CDKAL1 FAM111B AGPAT5 ATP23 TONSL SLC1A4 CENPH NCBP1 ATAD3B CPAP CASP8AP2 FASTKD4 H2AC13 FANCG CARHSP1 XRCC1 SRSF10 WDR46 H3C10 BRCA1 H1-3 CHEK1 NCAPH TRIM59 LDAH HMGN2 CNOT9 TMEM109 AURKB LIN54 GTPBP2 GINS3 WBP11 SPC24 PIM1 POP7 COQ7 PNRC2 KHK PIGW CENPW MTHFD1 MDC1 SLC1A5 EHBP1 PARP2 EBP TUBG1 SMNDC1 UTP4 H2AC6 ZNF680 CENPE JPT1 H4C1 OBI1 MRE11 TTK CCNE1 CDCA3 SUZ12 HNRNPA3 ACACA DBF4 IFIH1 CNOT1 CEP135 PYCR3 NUP85 XTBD1 PDS5B CASP2 HAUS5 SLC3A2 ARL6IP6 RRM2 KIF14 MTRFR MRPL3 CREBZF ACD BTG1 MCM6 SERTAD3 ZNF24 L3MBTL2 CDKN2D SMCHD1 PRIM1 GSTCD CAND1 POLA2 BYSL ZRANB3 SF3B3 DCP2 TNPO2 TRIP13 CDCA2 MCM3 SGO2 TEDC2 KIF18B H2AX CDC25C CWF19L1 SMC3 POLE3 SNRNP40 G3BP1 DCAF1 ZNF684 CDC42EP4 TCP1 CKS2 LBR UBR7 CDK4 CHRAC1 STIP1 UBE2D3 SLC16A1 RTTN CBX3 TTF2 LSM4 LCMT2 TOMM40 POU2F1 H1-5 HNRNPA0 BAZ1B HSPD1 SMC1A CUL3 KDM1A GPATCH4 HMGXB4 TMX1 RBL1 ARID2 THEM4 HAUS7 SASS6 TTLL4 FBXO4 RAD54B ASPM ECT2 C9orf40 HLTF ZNF85 WDHD1 MRPL17 ZNF530 NUP107 PNN MCM10 RBM8A TOPBP1 GPR19 KPNA2 SNRPB R3HDM1 ZNF184 ZNF367 TCTN2 MAD2L1 UTP15 NUP35 GART ERCC6L PLSCR1 ASF1B HS2ST1 SACK1D STK17B SPC25 ZWILCH TFAP4 HAUS1 LSM3 NEK2 RCC1 SFPQ BARD1 SPATS2 BCS1L BIRC6 NEMP1 NEIL3 FOXM1 HCFC1 PPAN-P2RY11 LIN52 RNASEH2B KIF20A NRGN NUDC C1orf174 ZNF714 RFT1 HNRNPH3 TOB2 RBBP4 CEP57L1 FRAT2 PPP1R10 CDK1 SLC29A1 ESCO2 TRIM37 CDCA7L CDCA5 POLR1E NUCKS1 MKI67 GGH TCOF1 EXOSC9 FNBP4 FIGNL1 SPAG9 H4C4 PSRC1 ATF2 CDKN3 PIGK FAM76B KIF2C FZR1 PASK SMC2 DIAPH3 H3C3 HJURP PMAIP1 CTCF AAAS RACGAP1 HAUS6 H3C12 LIN9 SENP1 TRIM45 ORC1 DHFR FN3KRP MCM2 NUP93 KIF15 UBE2T BUB1B NUP62 CDCA8 CEP55 MSH2 EXOSC5 ARRDC3 GINS4 ZNF473 RHEB CKLF ARL6IP1 NFATC2IP TAF1A CDK2 PHF19 UBE2C RBBP6 TPX2 TOR1AIP1 KHSRP NUP50 NCOA5 KMT5A PAICS CEP97 CDR2 SMPD4 CCDC14 CDC7 DBF4B TMEM97 MUTYH KIF23 POLE2 JUND MIS18A KPNB1 IPO11 LYRM7 CENPN GPR180 TEDC1 NAPEPLD SLF1 ZNF207 SLBP MYO19 MSH3 TRAIP FOXRED1 DGCR8 KLHL23 EXOSC8 CENPA AARS1 LIAS CEP192 CENPO NUFIP2 HAT1 HADH G2E3 SAP30 MED30 CAD SGO1 MZT1 PMF1 HMMR MYC RPS6KA5 TMEM209 DUT KATNA1 MMS22L RANGAP1 TACC3 ZW10 SUV39H1 MAT2A NCAPD3 TSEN15 MPHOSPH9 STAT1 FANCI ZNF92 HSPA9 DTL DPYSL2 HNRNPAB ATF7IP NUP155 PLK4 RAD51 PTGES3 HNRNPH1 GGCT RFC1 FUS TIMELESS TCF19 RPL22L1 SSBP2 EZH2 RAD23B CIT USP39 MACIR PCNA KIF18A SRSF3 MASTL CEP152 DCPS POLA1 GPD2 CEP72 ORC6 RIF1 H2AC4 RNPS1 LNPK PSIP1 CHCHD3 RNF2 CDCA7 MCM5 LRRCC1 ETV5 SMC4 FAAP24 CEP78 FANCB FKBP7 RFC4 NEDD1 CDKN2C ABCB10 APOBEC3B ALMS1 CKAP5 CISD2 TOP2A AURKA DDX10 DCLRE1A SKA3 IQCB1 CEP85 ACTL6A ABCE1 CDC45 SCLT1 H4C3 TRA2B CCDC18 HNRNPF ORC3 POC5 FIRRM INTS7 PKMYT1 PSMC3IP TUBA1C LARP7 RAD18 MTF2 H4C8 HNRNPA2B1 KIF22 DHX15 ARL13B CENPK BCLAF1 HSPA8 MCM4 SMC6 HMBS CCNA2 E2F1 DCLRE1C TP53INP1 NUP160 CDCA4 TMPO CDC25A RDX MYBL2 NUP98 GABPB2 DSN1 GRK6 RECQL4 DDX11 CCDC15 BRCA2 PIMREG RAD9A HMGB2 ZNF695 USP37 H2AC12 HNRNPA1 C2orf69 PGP LDLR MRTO4 PCNT ZNF100 CENPL FEN1 PLK1 PRC1 IQGAP3

Column: mmc3.xlsx-DREAM_MSigDB62-REICHERT_MITOSIS_LIN9_TARGETS
Caption: Supplementary Table 3
Genes (28): NUSAP1 KNL1 CENPE CENPF CCNF LMLN AURKA CENPA CEP55 ANAPC1 KIF20A CDCA2 TOP2A KIF2C ASPM CCNB1 VCPIP1 G2E3 NCAPD2 FBXO5 PLK1 MYO6 KIF23 HMGB2 HMMR CDK11B MKI67 CALD1
